Gene lists read by software from the paper's tables and supplementary files (Rummagene). Names were converted to human gene symbols, whatever the organism studied; row order is not kept.

Genes (67): SQSTM1 TNFSF10 TNFRSF21 DIABLO IPMK RIGI CFLAR BACH2 TERT RIPK3 TSC1 GATA3 BCL2L11 TLR3 EGFR FAS HDAC9 MAPK8 ID1 CASP8 CD40 HSP90AA1 TRIM11 SIRT3 APP AXL MYCN STUB1 TRAF2 IDH1 CYLD ATRX MAP3K7 ALK PANX1 TNFRSF1A HSPA4 LEF1 SLC39A7 DNMT1 FADD STAT3 MPG FLT3 OTULIN MYC MLKL SIRT2 TNFRSF1B CDKN2A BNIP3 ITPK1 ZBP1 USP22 HAT1 KLF9 TNF BRAF SPATA2 TARDBP PLK1 RNF31 RIPK1 BCL2 FASLG SIRT1 IDH2
Column: Table_1.docx-0-Genes
Caption: disease, and we finally got information on 67 genes associated with necroptosis disease ( **Supplementary Appendix T1**)  67 genes associated with necroptosis disease  Click here for additional data file

Paper: PMC9289196
